Paper: PMC10965224
Source: Rummagene, which extracts columns of genes from supplementary tables. Genes are given as human symbols even where the study used another organism, and not in the table's order.

Column: elife-91306-supp1.docx-0-Unnamed_0
Genes (11): DDX60, H1-0, H1-1, H1-10, H1-2, H1-3, H1-4, H1-5, IFIT2, IFIT3, OASL
